Gene lists read by software from the paper's tables and supplementary files (Rummagene). Names were converted to human gene symbols, whatever the organism studied; row order is not kept.

Genes (11): CAMKV, DNMT3B, IGF2BP1, IGF2BP2, MEIS2, MYCN, NELL1, PAX6, SALL2, SALL4, SOX3
Column: 401_2014_Article_1291.pdf-18-CRABP2

Paper: PMC4159569
